Paper: PMC10354099 (part 2 of 2)
Gene lists read by software from the paper's tables and supplementary files (Rummagene). Names were converted to human gene symbols, whatever the organism studied; row order is not kept.

Column: 41392_2023_1487_MOESM6_ESM.xlsx-Table_S5_DEG_List-shATF1_4_UP
Caption: Supplementary Figs. S1-9, Table S1-**5**  Supplementary Table 5
Genes (616): BFSP1, KLF13, KALRN, PLXNA2, CERS4, RNF103, PLPP4, UBE2L6, TOM1, EIF2AK3, FAS, ZC3HAV1, ZNF341, YPEL2, NRP2, ARMC5, TPM2, SDHAF4, PLEKHG5, ARC, ZNF75D, PRR16, PLEKHH1, FBXL8, PCBD1, CCDC102A, IGSF1, PDIA4, NRG2, SPOCK1, IL18BP, BICC1, CKB, DNAJB9, GALNT10, ZNF783, CD276, ATOH8, FBXO27, SEC24C, AHNAK2, B3GAT3, PRDM11, MDK, ADAP1, ARHGAP42, PLEKHA7, TMEM50B, SLAMF7, NR4A1, HOMEZ, AMT, SMPDL3A, MISP, CYP2J2, CD302, PCDHGB7, IGFBP1, PSAP, ZNF467, CITED2, FZD4, L3HYPDH, RAET1E, SPTBN2, APOL6, ABCA2, COBL, SYT1, ARMCX1, RIGI, WIPI1, GPR153, SULT1C2, ARSG, SLC67A1, DAW1, SPTBN5, PLXDC2, ABCA1, MYH15, ADGRF5, COL12A1, TBC1D8B, EPHA4, SATB1, HSP90B1, NLRC5, TLR3, CNST, PPIC, STK32A, MEGF6, ZNF397, LAT2, THAP8, RBM47, SLFN5, SEC24D, RASEF, PARP9, FMOD, TAPBPL, WFS1, FUBP1, CLIP4, CHN2, FABP6, REEP6, DYSF, SIGIRR, CYP27B1, LIPG, ARMCX2, C2orf81, ARHGEF3, COPG1, GBP3, ZHX2, CATSPERT, ABCA3, FGFBP3, L3MBTL1, COL5A2, NPDC1, HS6ST3, KAZALD1, RASD1, LRRC27, CLBA1, GOLT1B, DEPTOR, LDAF1, PLPP5, NMNAT2, ACOX2, CLDN3, IFITM10, NR4A2, ZNF449, DFFB, SUSD5, CILP2, LNX1, PLA2G6, GPR37, LMNTD2, OBSCN, KLF4, FGFR4, ADCY6, PPP1R1C, FHIT, MX1, SLC25A45, MLPH, SPDEF, MPST, MTMR3, INPP5D, AVPI1, KIAA1217, NRP1, ORAI3, FGGY, SGPP2, CABLES1, GPSM3, GEM, ZNF521, JUP, PTPRS, FASN, STAT5A, SDF2L1, SYVN1, ENTPD7, SAMD9L, DKK1, SH3TC2, EPCAM, PSD4, TST, F11R, PMAIP1, CBY2, CUEDC2, ALDH3B1, SIX2, RTN2, SEMA3D, USO1, XKR8, DOC2A, CANX, SEZ6L2, HYAL3, HLA-B, TRANK1, ALKBH2, GALNS, FNDC3A, PIK3R3, ARMH4, IGFBPL1, TTLL3, GALNT18, ITPK1, CHSY3, TMEM263, APOLD1, ARF4, MNT, PNRC1, TENT5A, TBC1D2, NOXA1, BTD, MATN2, NINJ2, ZBTB47, GLUL, IFIT2, CDR2L, TMEM144, ANKMY1, CD55, TMEM184A, GOLGA5, CRLF2, DDX60L, ID2, TCP11L2, IL18, SERPINI1, ANXA2R, SNCG, MGAT4A, ACBD4, PARP14, FN1, PGGHG, NTN4, FRAS1, MT1A, D2HGDH, CORO6, ZNF804A, NEDD9, POU6F1, PDIA3, TNFRSF14, LOX, MANF, SBK3, RAB43, PKIB, HEMK1, GPR158, TRPM4, IFIT3, PDE2A, BAMBI, KCNK1, NKIRAS1, IGSF9, ZFHX2, ABCC3, LGR4, SECTM1, CPT1C, KCTD6, CARD9, OSBPL7, LURAP1L, FBN1, DNAJB11, DUSP1, MX2, APOL3, ADAMTS9, TBXAS1, ETFRF1, MICB, WNT5A, NFKB2, TMEM150A, NRROS, RUFY3, FRMD3, PLEKHA2, ADGRD1, IL17RC, ARL5B, FST, TUBB4A, OAS1, SCN2A, TMEM63C, IP6K2, LAMB2, CYTH2, COL8A1, HCN2, APOBEC3D, ST8SIA4, CTF1, VSTM2L, HERC6, SH3BP5, HSD17B6, GAA, TNS4, CXXC4, FSTL3, P2RX6, GRB10, SEMA3B, CYB5D2, MVP, HEXA, TMEM129, SEC13, TMT1A, IFI35, ZNF518A, NOTCH3, KCNQ3, AQP3, TM7SF2, SLCO3A1, RNPC3, PSMB9, PYM1, SYBU, CALCOCO1, MYO15B, TACSTD2, MPZL2, PAQR6, CYB561, HMOX1, PCDH7, MEIS1, GPER1, CORO2B, MR1, SQOR, ATOSB, FOXO4, MZF1, SH2D3A, ISG15, PNPLA3, TTC28, NEK8, CCNA1, MAP3K12, NIPSNAP1, PAFAH2, ISG20, LIMS2, FOXP2, NUTM2D, CLU, SEMA3A, DHX58, SLC16A5, LAMA4, CSPG4, NFKBIL1, PDGFRL, NEIL1, CHEK2, FBXL13, DECR2, PARM1, SNPH, RTN1, ERC2, PDCD4, EFEMP1, TLL2, DISP2, INSIG1, EPS8L1, FOXA1, PARP10, TMEM231, COIL, SLC24A1, DDX60, ITPRIPL2, SLC27A3, CHRDL1, TCEAL9, NPTXR, DNAJB4, ARMCX4, RHPN1, CPEB2, SLC2A10, AGR2, ZNF438, ACCS, SMIM14, ASPHD1, TSPAN13, CDH11, WNK3, COL1A1, ZNF684, JAG2, BTN3A3, LMTK3, IFITM3, AMH, OTUD1, NOS3, FBXW4, COMMD3, RPS6KA2, IFI44L, RSPH3, RAPGEFL1, B3GNT3, PSTK, CCDC78, SEMA3C, HELB, HBP1, BBC3, GLI2, HYOU1, H2BC5, DISC1, THNSL1, PLPP3, CCDC71L, MINAR1, DENND3, ASIC3, DHRS3, SARDH, CA11, ADAMTS7, DOCK3, SVIL, N4BP2, CTSD, AMMECR1, OXLD1, GRAMD2B, HERC5, STARD4, PRR22, HERPUD1, TARBP1, CAVIN3, STING1, HSF4, HSPG2, DLG4, ACVRL1, NPR2, ADAMTS1, PROS1, PXDN, RAB27B, SYTL1, IFIT1, FAM43A, MEIS3, LTBP4, WNT10B, ENDOV, MXRA8, CLIC3, NAV1, GOLPH3L, CNTNAP1, SALL2, NPEPL1, JMJD4, ATP2A3, NMI, PDIA5, CPEB3, ASB9, SELENOM, ZNF169, CRELD1, ZNF503, SYTL2, GMPPA, PTH1R, RMDN2, MYOM3, ENPP2, CAPRIN2, PCMTD1, DHRS4L2, PSTPIP2, ZNF70, TMEM45A, NFKBIZ, MFGE8, IFI6, NFATC4, PYROXD2, EVI2B, BMP1, SEMA3E, SAMD9, APOL2, TMEM135, NAGPA, PTP4A3, SPRED3, CBLN3, SORL1, RBKS, NDUFA13, GPATCH3, COQ8B, OSR1, ARHGAP24, IGFBP6, SIL1, UBN2, IFI44, PCDH18, PLXNC1, SYT17, CMKLR2, SCN1B, DDIT3, KPNA5, MEX3B, CCDC149, DNAH2, TRIM5, KRT19, MUC5B, SACK1H, ZNF425, HSCB, ST14, LONRF3, SEC31B, IGF2R, BBS12, PAN2, TRIM6, FRAT1, SHC3, IDUA, SLC25A53, NDST1, ZNF30, CAVIN2, ABHD4, SCD, PIP5KL1, CGNL1, HACD1, PLEKHA4, ADAMTS17, TCAP, LIPA, TNFAIP3, AGAP2, RAD50, LIMD1, PLAT, CDC42BPG, ABTB2, TAF12, LDLR, NYNRIN, RFX5, ZCWPW1, H2AC6, GALNT5, NELL2, MST1R, STEAP3, SHFL, MYL5, CADPS2, REC8, FSIP2, C11orf86, C17orf67, TM4SF1, ERCC6, IFIH1, NEBL, NUDT8, APCDD1L, SERINC2, CSF1, ERI2, OASL, E2F5, TCN2, ATF5, ATP8A1, MAST4, ACP6, RPL36A, APOL1, SLC49A3, RABAC1, SREBF1, TMTC1

Column: 41392_2023_1487_MOESM6_ESM.xlsx-Table_S5_DEG_List-shCREB1_DN
Caption: Supplementary Figs. S1-9, Table S1-**5**  Supplementary Table 5
Genes (282): ETNK2, P2RY11, ROBO4, TAPBPL, TMEM171, WNT7B, SLC1A4, PDLIM3, SCN9A, CPA4, RRP36, LAMA3, ANKRD1, DCLK1, IL11, GYG2, VAV1, ZNF296, LHX4, ZDHHC11, MTHFD2, CA9, BAIAP3, SLC2A11, F2RL2, HSPA12B, ICAM2, ARG2, NR4A1, ZG16B, C2orf81, SERTAD1, TEKTIP1, KRT81, CSKMT, CAPS, NR2F2, ADGRV1, NMRK1, NOG, GPRASP1, BIRC2, PCK2, ANKAR, ATF3, NREP, ECM1, GADD45B, LMTK3, DIO2, SERPINE1, EFNA3, MPP4, C1orf74, PKIA, INHBE, KCNH1, ADAP2, ARHGAP20, GCNT1, SPOCK1, SNPH, HID1, CRY2, BEND6, GPNMB, EPHA10, CRISPLD1, MR1, HOMEZ, H2BC21, PLCXD2, PDGFRL, PYCR1, SMAD9, CCDC32, LETM2, PLEKHA4, SLC43A3, ELMO1, RNF125, CHAC1, ZNF426, KLF9, ALPK1, ACSM4, NAP1L5, DAW1, CD83, GATA2, CMTM1, RIMS2, ALKBH2, LCP1, ZNF57, CYTH4, MT2A, DUSP28, CD37, INHBA, RRM2, RELT, TCF7, NIPAL1, HOXB9, ZFPL1, RPGRIP1, CD163L1, RFTN1, PLD6, PMAIP1, SLITRK5, KCNK2, FST, UBE2L6, PDE5A, MAP7, PSTPIP2, STX11, CXCL1, KCNQ3, YPEL3, ZNF365, TMEM86B, PPAN, CFAP251, CCBE1, MMAA, CGB8, NTSR1, IL7R, POLD4, FHL2, ADAMTS6, TNFAIP3, NRARP, IFRD1, SLAMF7, APBB1, RWDD2A, LIMA1, SOD3, DNAJC12, VEPH1, BEX2, HPCAL4, TIGD7, MYB, CAMK1, LAYN, CCDC80, CA11, ATOH8, BRSK1, CYP1A1, CYFIP2, CREB1, HMGCL, RELB, NKX6-1, JUNB, SERPINA1, DGAT2, SEMA7A, CTH, PIERCE1, INPP5J, AARD, HNF4G, COL12A1, KCNK1, GDPD1, FCRLB, SLC3A2, IL12A, ST6GALNAC3, EDN1, HDAC9, ESAM, GOLGA8A, PLAC1, RASSF4, HES7, EDNRB, TRIB3, SLIT2, CPT1C, SP6, PPP4R4, ACBD7, ALDH1L2, H2AC6, GADD45A, SPHK1, GRB7, CATSPERT, PLXNC1, ARHGAP9, TLCD5, PLAC8, RUNDC3B, EGR1, ALS2CL, ZSCAN20, PODXL2, FAM229B, RNF152, NUTM2D, PPP1R1C, SAMD5, ZNF695, ASTN1, PDXP, FGF5, PSENEN, CSAG2, CATSPER1, SLC27A2, HDX, TMEM71, PPFIA3, AOX1, TENT5B, STC2, DNAJC4, FOXA1, CD33, DDIT3, GSTM1, NUDT8, TXNIP, L3MBTL4, WTIP, BDNF, MTURN, CREB3L1, TFEB, BIRC3, PPP1R15A, GLRX2, APLN, CRYL1, DUSP10, ARSD, STK31, TMT1B, RGS2, IGFN1, PARD6A, PARM1, PKDCC, OSBPL6, LNX1, TBXA2R, THBS1, ZBED3, PAGR1, JDP2, MATN2, SYT13, ZFAND4, GPR19, EME1, CILP2, KRTAP2-3, PTGS2, PLCH2, CCDC15, THAP2, RASD1, NEXN, PLAAT1, CSRNP1, SEZ6L2, ADAMTS1, F8, SLC4A4, INSYN2B, GPR85, CYSRT1, FHL1, SRXN1

Column: 41392_2023_1487_MOESM6_ESM.xlsx-Table_S5_DEG_List-shCREB1_DN_1
Caption: Supplementary Figs. S1-9, Table S1-**5**  Supplementary Table 5
Genes (196): TNFRSF19, MUC5B, JAG1, REEP6, RBPMS2, CEMIP, SLC27A3, GFPT2, CST1, SPATA7, LRRIQ3, SHPK, TMEM53, ST3GAL4, ATP8A1, ZNF141, CST2, FIG4, DSC2, JAG2, UPK3B, MARCKSL1, AKNA, APLF, RUFY3, POLR2J3, IFT70A, RAB27B, USP43, MSMO1, SMIM14, DNAH2, ST6GAL1, ADAMTS9, EPAS1, BOC, BDKRB2, TCP11L2, TENM3, TNRC6B, MAMDC4, ZNF619, ABCG1, ZNF30, PDE7B, PIK3C2B, CCNG2, FSIP2, OSR1, PDGFD, NPEPL1, CST4, ARSG, PAQR8, TGFBR3, BMPR1B, OLFML2A, TBC1D8B, ANK1, ADAM8, CASD1, DRC8, BTBD8, HLTF, ABCA1, PLXND1, S100P, STS, LDLR, COL6A1, ZFYVE28, SLCO4A1, CDKN1C, LIPG, ENPP2, SPTBN5, FOXQ1, SLC12A7, GPR153, SANBR, GPR37, ZBTB3, DEPTOR, COL6A3, PTPRU, PCCA, HCAR1, SHISA2, NRROS, POLI, TRIB2, SORBS2, ZNF354B, SDC3, PPM1L, FHDC1, ACSL3, APOL6, CD302, VPS9D1, MAP2K6, NFKBIZ, RPL36A, SEC31B, SDR16C5, ACOX2, INHBB, GGT5, ABCD1, SHH, ACAD10, CCNJL, TNFRSF14, ITGB4, WWTR1, PIR, PLIN4, MUC5AC, KALRN, NET1, SHC3, SPRY1, ADGRF5, NPHP3, PDK3, INSIG1, SLC35D4, CNTNAP3B, PLXNA1, ZNF341, MAGEE1, NOX5, RP1L1, GLB1L2, WDR83, RGS17, SUSD2, HTR1D, LGALS8, SCD, SACK1A, PSTK, TMEM63A, CLMB, AGR2, DPYSL2, KIAA1217, KCTD6, HCN2, LRRC37B, IGFBPL1, ZNF81, SREBF1, ABHD17C, TMT1A, POU3F2, HR, TMEM135, MEIS1, KLHL4, CALHM2, TM4SF18, PBX1, PCDHGB7, EYA4, FADS2, GOLGA7B, NR2F1, AKR1C2, JUP, PTGES, SHISA3, KYNU, SLC6A19, PCDH9, PSCA, ZNF555, RHOB, ALDH3A1, SSBP2, GPRC5C, LFNG, ZNF789, CALHM3, SHROOM2, ATP8B3, IL13RA2, ACSS1, CGNL1, LPCAT3, TIMP4, TIMP3, FAM149A, RNF32, INAVA, IQSEC2

Column: 41392_2023_1487_MOESM6_ESM.xlsx-Table_S5_DEG_List-shATF1_DN
Caption: Supplementary Figs. S1-9, Table S1-**5**  Supplementary Table 5
Genes (182): ZNF185, MVB12B, ARHGAP9, PAGR1, LCP1, H1-0, STPG1, MMD, TCF19, FLNC, FIRRM, CERKL, REEP1, FAM111B, CEBPA, ZNF365, PSAT1, CHAF1B, HPCAL4, PSMC3IP, TIGD7, TMOD1, RFX2, RNF150, FAXC, DHRS13, MT2A, YY2, TCF7, EFHD1, GPT2, PDE4B, CLCN5, ZNF718, TMCC2, ACBD7, S1PR2, GSTM1, GUCY1B1, CMTM1, NRM, ZNF530, PHGDH, ASNS, RHBDD1, SEMA6B, GK, G0S2, UCN2, CTH, GPR3, FOSL1, EXO5, TMEM117, JDP2, LHX4, SLC39A1, CALB2, PRKAR2B, H4C3, PARD6A, MYADM, PCDHB2, FAM86B1, TMEM97, TMEM107, SLX4, SBK1, SPC24, CXCL1, ETNK2, DES, GPR176, DUSP9, CYTH4, RFC3, WNT5B, CRYL1, CNIH2, CDH24, CALML4, AMER1, SCARA3, KHSRP, TRIB3, GPR160, GALNT6, SLC30A3, IL17RD, RARA, DTNB, CEMIP, FMNL3, TTC39C, SKA3, NME1, TYMS, EGR1, LEF1, EXOSC8, PPFIA4, CCDC15, CBARP, ATF1, EVL, LMNB2, ASTE1, ENO2, KRTAP2-3, ALG10B, ADGRV1, MFAP3L, INHBE, GINS2, KCNK2, E2F2, ANKRD40, FBLIM1, CDK15, NIPAL1, MAP3K21, RASSF5, DSC2, PAEP, POLR3G, ESCO2, CYP2S1, ARNT2, IGFBP2, RRM2, SLC16A10, RUNDC3B, ARHGEF5, TMEM216, TSPAN33, PTN, SHANK3, TP73, ZNRF3, LZTS1, ZNF695, CHAC1, DDN, RASSF2, SLITRK5, RRP1, HMGA1, KIF21B, JPH2, PCDHGA11, ENOX1, RIMS2, MNX1, BLM, TIGD3, POLA1, CFAP20DC, TEX30, ROBO4, SP6, CEP78, RUMY4, CSF1R, MRPS28, AFAP1L1, SMAD9, LPAR1, GPR19, ARG2, CDK16, CD83, CA9, PABPC4L, SLC29A1, ARHGAP1, SRRM3, SLC7A5, GRB7, IL11, DAAM2, SLC1A4, TENT4A

Column: 41392_2023_1487_MOESM6_ESM.xlsx-Table_S5_DEG_List-shATF1_UP
Caption: Supplementary Figs. S1-9, Table S1-**5**  Supplementary Table 5
Genes (219): TCP11L2, KPNA5, CLIC3, OBSCN, GALNT10, MEGF6, ATP8A1, CABLES1, SEMA3C, PROS1, VSTM2L, RAET1E, AGR2, MLPH, TMEM63C, ZNF341, BMP1, PLA2G6, SLC24A1, LRRC27, TOM1, MZF1, SULT1C2, TMEM150A, SEMA3A, TRANK1, ERI2, NPDC1, SREBF1, TRIM5, GBP3, NPTXR, ABCA3, HOMEZ, NEBL, GRAMD2B, SAMD9, RUFY3, P2RX6, RAB43, FBN1, IGFBP6, MEIS3, APOL1, AQP3, SLC25A53, SYT17, KALRN, H2BC5, DYSF, TMEM184A, IGFBP1, TM7SF2, GPR37, SBK3, PAQR6, PLAT, JUP, SPDEF, ARSG, MXRA8, B3GNT3, GPR158, IFI44L, NPEPL1, ACVRL1, NMNAT2, ETFRF1, CD302, PAFAH2, ENDOV, CCDC78, IDUA, YPEL2, TRPM4, SLC67A1, MTMR3, LIPA, PTPRS, SIGIRR, ABCC3, RAB27B, SLC16A5, TMTC1, PARP14, AMMECR1, MEIS1, PLXDC2, PSTK, TNS4, LIPG, SHFL, ASPHD1, NAV1, ENPP2, RMDN2, NFKBIZ, APOL3, ABTB2, GPR153, OAS1, CPEB3, ADAMTS17, MUC5B, PSMB9, MFGE8, FBXL8, CLBA1, APOL2, LONRF3, TMEM231, ZNF467, AHNAK2, PNPLA3, FGGY, IFIH1, STK32A, GALNT5, PKIB, DEPTOR, WNT5A, SELENOM, ALDH3B1, MEX3B, PCMTD1, PARP9, ENTPD7, TENT5A, SPRED3, SLC25A45, L3HYPDH, FN1, TTLL3, LAMA4, WIPI1, HSF4, APOL6, CTSD, LAMB2, CSF1, AMT, IFITM10, PARP10, MYH15, CGNL1, HSPG2, SCN2A, TNFRSF14, IL18BP, ZNF70, NOXA1, CDH11, NTN4, CBLN3, LMNTD2, SLAMF7, PLPP3, KIAA1217, RSPH3, SNCG, HCN2, SEZ6L2, FOXO4, INPP5D, INSIG1, DNAH2, CALCOCO1, SGPP2, MYL5, SATB1, RNF103, PNRC1, SPTBN5, BFSP1, PCDH7, SLC49A3, TMT1A, SLC27A3, SYTL2, MVP, HBP1, LURAP1L, ATOH8, TLR3, DNAJB9, DHX58, ADAMTS9, OSBPL7, MX2, BBS12, PIK3R3, KAZALD1, CRELD1, ZNF75D, ID2, GALNS, ABCA1, SMIM14, COBL, SAMD9L, NRP1, BAMBI, SLFN5, JAG2, FBXL13, TMEM135, WNK3, PLEKHH1, ZNF397, FMOD, COL5A2, ERCC6, MYOM3, PLEKHA7, SARDH, H2AC6, ADGRF5, COL1A1, ASIC3

Column: 41392_2023_1487_MOESM4_ESM.xlsx-Table_S2_Gene_lists_for_PreCOG-Core_CRE_targets
Caption: was determined by GSEA. CRE, cAMP responsive element. c Sphere formation of sorted cells (MDA-MB-**2**)  Supplementary Table 2
Genes (42): CCNA2, ID2, GPT2, PELP1, SLC25A10, NDUFAF3, APOO, TCF3, KLF4, SHMT1, PAK1, ZHX2, HSPD1, MED27, SOX2, PPARGC1B, EFHD1, PRNP, IMMP1L, SYNCRIP, NME1, JUN, NOLC1, SP1, MYC, FOS, DARS2, RPIA, TFAM, MRPS28, ZNF593, HNRNPAB, MED15, NRF1, GK, SLC37A4, NIPSNAP2, NANOG, SLC25A27, ADCK2, HSP90AB1, HMGB1

Column: 41392_2023_1487_MOESM4_ESM.xlsx-Table_S2_Gene_lists_for_PreCOG-Core_CRE_mitochondrial_targets
Caption: was determined by GSEA. CRE, cAMP responsive element. c Sphere formation of sorted cells (MDA-MB-**2**)  Supplementary Table 2
Genes (19): NRF1, NIPSNAP2, MRPS28, ADCK2, SLC25A10, IMMP1L, RPIA, GPT2, SHMT1, DARS2, APOO, TFAM, SLC25A27, NDUFAF3, GK, PPARGC1B, SLC37A4, NME1, EFHD1

Column: 41392_2023_1487_MOESM4_ESM.xlsx-Table_S2_Gene_lists_for_PreCOG-Core_CRE_nuclear_pluripotency_targets
Caption: was determined by GSEA. CRE, cAMP responsive element. c Sphere formation of sorted cells (MDA-MB-**2**)  Supplementary Table 2
Genes (23): JUN, SP1, HSP90AB1, HNRNPAB, SYNCRIP, MED27, ZHX2, MYC, KLF4, PRNP, ZNF593, HSPD1, HMGB1, NOLC1, NANOG, MED15, PAK1, SOX2, FOS, CCNA2, TCF3, PELP1, ID2

Column: 41392_2023_1487_MOESM5_ESM.xlsx-Table_S4b_Primer_QPCR-Gene
Caption: to the manual by Dr. Wiederschain. The shRNA oligos were listed in Supplementary Table S**4a**  Supplementary Table 4
Genes (76): COX7B, PPARG, MED27, COX7C, RRM2, SYNCRIP, PHC1, FOS, BLM, HNRNPAB, FIS1, NANOG, PSMC3IP, HSPD1, SP1, TYMS, GAPDH, NDUFAF4, BMI1, WNT5A, TPT1, RFC3, IL6, OPA1, GALNT6, POLA1, TCF19, MFN1, MFF, WNT5B, SNAI1, NR2E1, PPARGC1B, EFHD1, PPARGC1A, OAS1, ZNF593, BRAF, HMGB1, EXOSC8, CYCS, JUN, DHX58, NME1, G0S2, PSMB9, NRF1, POU5F1, HSP90AB1, IFIH1, ATF1, MRPS28, NMNAT2, HMGA1, TGFB2, ZHX2, IFI44L, TFAM, ID2, PPARA, PELP1, SOX2, CDK4, ESRRA, MED15, MYC, TCF3, MIEF1, MFN2, ATP5F1A, STAT3, CYB5B, PDE4B, SPC24, KLF4, GINS2
